Gene lists read by software from the paper's tables and supplementary files (Rummagene). Names were converted to human gene symbols, whatever the organism studied; row order is not kept.

Genes (5): C2, C5, C3, C6, C4A
Column: 41598_2020_Article_78116.nxml--Cluster
Caption: Among DEGs, we identified 22 genes involved in the ‘GO:00200**3**  List of DEGs that code for heme-binding proteinsCYP4A11CYP3A4CYP27A1CYP3A5CYP4B1CYP24A1CYP4F2/TBXAS1CYP27B1CYB5BFA2HFADS1CYGB

Genes (13): TBXAS1, CYGB, FADS1, CYP4A11, CYP24A1, CYB5B, CYP27A1, CYP27B1, CYP3A5, CYP3A4, FA2H, CYP4F2, CYP4B1
Column: 41598_2020_Article_78116.nxml--Human_orthologue
Caption: Among DEGs, we identified 22 genes involved in the ‘GO:00200**3**  List of DEGs that code for heme-binding proteinsCYP4A11CYP3A4CYP27A1CYP3A5CYP4B1CYP24A1CYP4F2/TBXAS1CYP27B1CYB5BFA2HFADS1CYGB

Paper: PMC7712786
